Paper: PMC12136844 (part 1 of 2)
Source: Rummagene, which extracts columns of genes from supplementary tables. Genes are given as human symbols even where the study used another organism, and not in the table's order.

Column: mmc5.xlsx-Proteomics_Raw_Data-Genes
Genes (881): COG4 C1S NRCAM CETP PKM IL1R1 PRG4 GRN HYOU1 BOC PMEL FUCA1 CFHR5 CA1 FGG MEGF9 ERAP2 HAGH ARSA B2M PROZ PARK7 GPX3 KRT13 PRSS3 ISLR DCD ANGPTL3 S100A7 RAB7A GCLM P4HB TNFRSF10C S100A11 VWF TUBB TGOLN2 SOD3 WDR1 ACP1 ALPL TPT1 CRKL ILK CHI3L1 TCN1 GLRX DMKN F9 IGF1 MVB12B ATIC CRISP3 SERPINF1 RET KNG1 AK1 STOM WFDC2 PCOLCE FERMT3 TKT ITLN1 GPLD1 BCAM RAD23A GUCY1A2 CSTB KREMEN1 FGL1 AXL SPARCL1 PGM2 CTSS LCN2 FH KITLG PGAM1 IL1RAP APOE BLVRA MANSC1 TAGLN HPCAL1 ARHGAP1 ASGR2 FCGBP GPC1 TREML1 ENTPD5 LDHA DSP LASP1 CD48 GALNS LSR SRI IGDCC4 ADGRF5 UROD ARMH4 SNED1 HYAL1 UGP2 CAVIN2 CDH6 OGN HBG2 EPHA4 MYOC GOT1 CD58 ICAM1 HRG PPIB PTPRM HP MB FCGRT NTRK2 TIMD4 NRP1 TLN1 KRT78 MAN1A1 SELL CPN2 CSF1 SMPDL3A IGFBP5 SFTPD TALDO1 ARHGDIA CAMP PAM C8A CFHR2 ART4 ATRN ACTBL2 CLEC3B PLXNB2 MET CNDP1 FCN2 IL13RA1 PGLS SERPINC1 BPGM ITM2B C1R SERPINF2 ADAMTSL4 CKM ACSBG2 KRT14 CPB2 IGF2 FGFR4 F10 PPIC HSPG2 MASP1 TFRC LMAN2 ENO2 AMY1A PTPRC FAP F2 CAT MBL2 ACTR3 GDI2 LRG1 SLURP1 HSPB1 SERPINA11 HBE1 CHL1 ITGB2 PCDH9 L1CAM PTPRJ CADM1 CNTN4 LGALS1 ITGA2 SLC38A10 CFHR4 SERPINA1 PRAP1 B4GALT1 SLC3A2 SERPINB1 PDCD1LG2 PLXDC2 SEMA6D TNXB MINPP1 PNP SAA4 F13B HSD11B1 CALD1 PROC PLXDC1 LXN GSS VASP GC KCTD12 A1BG SLPI PLXNA1 LYPD3 PLEK CPA1 SERPINA3 GMFG F5 NAGLU CUTA HBG1 YWHAB EYS FOLR2 CTSZ PCBP1 GPX1 SUPT6H CP ITGB1 RETN CNTN3 SERPINA10 PCYOX1 OAF FBLN2 AGT MSN COLEC10 ITGA1 HBB RNPEP SCGB1A1 GKN1 COL6A2 RNASET2 FCN3 KRT17 TF SEMA4B F11 SBSN LAMB2 VAT1 PON3 CD84 MERTK C1RL YWHAH GAPDH ASAH2 PNLIP PRDX2 SPP2 TYMP C4A PLIN3 NEGR1 ART3 ENPEP ADGRG6 FABP5 PGLYRP2 C4BPB MPO C8G LTA4H IGFALS SFTPB FGB COL6A3 SELP PI16 SPARC NBL1 KRT9 APMAP ZG16 OIT3 ITIH1 SDC1 PEAR1 CTBS LAMP2 GSTO1 TXN GPD1 PPBP LBP MSLN ORM2 ECM1 JAG1 YWHAE PTPRS APOM PTPRZ1 FSCN1 S100A4 SH3BGRL3 TREH CFL1 GBA1 PIGR HBZ SNCA ITIH3 TGFBI CALML5 PGK1 RNASE2 ANGPTL8 MMP2 CLSTN1 GPNMB SELENBP1 FABP6 COL1A2 PARVB TYRO3 BPIFB1 C2 PDIA3 TBCA LCAT MMP9 WARS1 MCAM C4BPA SPRR3 PRL TMSB10 KRT4 PKHD1L1 YWHAG CBLN2 ACY1 PTPA RNASE4 F13A1 BST1 PM20D1 LYZ LRRN1 PCSK9 MARCO CAPNS1 PEBP4 C1QA F11R COL5A2 LRRC19 A2M PROS1 ITIH4 PDP2 HK1 CFHR3 SPP1 ERAP1 FCRL5 ACE ARPC4 ACTB YIPF3 CDON CD59 KRT16 CTSF MAN2A2 C1QB FAM3C DMBT1 F7 CD55 PZP CD200R1 MPST TPI1 HSPA4 MST1 VCL CTSB LUM SELE NRXN1 CD93 GPI S100A6 RAN ALB FGL2 SOD2 LTF COL3A1 ACAN LAMC1 MIF NPC2 EFNA1 FGFR1 GHR ITIH2 PSME1 SPINK1 PRCP C1orf56 BTD CD226 CPQ PROCR APCS TAGLN2 DSG2 GUSB FBP1 GCLC APOC1 CFHR1 IGFBP4 DDT ACAT2 MGAT5 HPRT1 CDKL3 SIRPA PGM1 ROBO4 APOA2 ARHGDIB CLIC1 CHD6 CSTA TMSB4X CCL15 HPD GOLM1 IGFBP2 IDS CBLN1 ADA2 IGFBP3 F12 REG1A CDH2 PTPRG FETUB HSP90AB1 SELENOP PEBP1 GALE FAH CD99 HGFAC HBA1 PTPRB ADAMTS13 CD109 FGA PPIA NEO1 CTSH ALG1 C6 ABI3BP FSTL1 APOC3 GDI1 PRDX6 NCAM2 PGD SPINT1 NAGPA AMY2A AHSG ANTXR2 RGMA CRHBP PF4 ICOSLG INHBC TTR CNTN1 RTN4RL2 FCMR EXT2 FUCA2 PLA2G7 KRT2 GANAB LEP HRNR EFEMP1 FSD1 TREML2 COL1A1 COMP DACT1 APOA1 ATP6AP1 SAA1 IL18BP RECK PTGDS TGFBR2 SHBG HEXB C4B ADGRL4 GUCA2A GP6 S100A8 CFB TRHDE ENDOD1 NTM BASP1 ADIPOQ COL18A1 ST3GAL6 BLMH HSP90B1 PCMT1 MEGF10 GSTP1 EXT1 FARP1 XPNPEP2 PTPRF AMBP MMRN1 FGFBP2 HMCN2 TGFBR3 AMY2B MFAP4 PECAM1 RAD23B HSPE1 ENO1 FABP4 CSF1R EPHB4 EGFR ARPC1B APOL1 IGFBP7 IGLL5 MTPN IL6R ALCAM LRP1 ESAM CACNA2D1 HGF COL4A2 KRT10 LRIG3 CNTFR CR1 DBH TUBB1 BLVRB RNASE1 PLXNB1 ADAM10 DBI SH3BGRL BPIFA1 NUTF2 C7 MRC1 SH3BGRL2 PDGFRB C3 AKR1A1 CPD TIE1 LAMP1 SCGB3A1 H4C1 ADH1B STAB1 KLK6 SAE1 GPT PIK3IP1 SSC5D SERPINA5 TXNDC15 USP14 CPM SPINK5 MUC5B APOA4 ARPC2 UBE2N RNH1 LGALS3BP CST3 ADARB1 HSPA8 HBD CYCS ORM1 IL6ST GGH GP1BA LILRB5 ZG16B TIMP2 ABHD14B VSIG4 LYVE1 VNN1 KRT1 CAPN1 APOC2 ZYX SEMA7A B3GNT2 LIPC YWHAZ AHSP PSAP SERPING1 LSAMP ANPEP NIF3L1 LDHB H6PD CFP CTSD NECTIN3 BCHE C8B DPP7 NAGA POMGNT1 SERPINA7 PLG CTSL CALR CBR1 APOL3 AGA B3GNT8 NME2 LOXL2 COL6A1 GNPTG NECTIN1 HSPA5 AOC3 KRT5 PRSS1 ACLY ANTXR1 ALAD SUSD5 QSOX1 ACO1 CD44 MANBA MDH1 HPX HLA-A CD34 GP5 PRDX1 ALDOB ENPP2 TNN PLD4 FCGR3A AHCY EXTL2 PLA2G15 GM2A ICAM2 GLIPR2 SERPINA6 LILRA3 MRC2 OLFM2 ST13 PTK7 COLEC11 CD276 RANBP1 DAG1 DSC2 ZMYND11 PLXND1 PVR C5 SEMA3G INHBE SAA2 OVGP1 MAPRE1 MFAP5 GLO1 CFD FLNA MMRN2 APOF FITM1 APOC4 LGALSL TFPI NOTCH2 CRP RPIA CAP1 QPCT PLTP HEG1 MAN2A1 ALDOA SERPINA4 VCAM1 TANGO2 PDCD6 EIF5A CFH MEGF8 ANXA1 DSC1 APOB MGP FCGR3B LGALS3 GALNT5 CHGA COL15A1 ATF6 ACTG1 GALNT2 AFM ANXA5 PRG2 CST6 CFI GSR MASP2 TIMP1 FCGR2A OSMR NME3 SDK2 TNC UBA1 APOD AZGP1 VTN THBS1 CILP2 PODXL PFN1 CD14 IGF2R ABRACL CD5L ESD LCP1 DUSP3 SERPIND1 CBLN4 HLA-B HLA-C LTBP1 HABP2 NME1 DPEP2 JCHAIN CHIT1 LAMA2 APOH CES1 OLFM1 DEFB1 CA3 CD163 CDH5 C1QC SERPINB6 ICAM3 CRTAC1 FABP1 ENG PON1 CORO1A GSTM2 ARPC3 NCAM1 FLNC GALNT7 FKBP1A POSTN GSN KDR CCL14 S100A9 VASN ROR1 ADH5 FTL IL1R2 KRT6A ACTR2 IGFBP6 CDH17 UMOD C9 KIT KRT19 SLC27A4 UTRN CDH1 CA2 LPA CCDC126 LILRA2 CPN1 ANXA2 EPB41 CDHR5 FN1 ST6GALNAC1 FLT4 B4GAT1 LAMB1 CTSC ALDH1A1 OSCAR SIGLEC14 PIP FBLN1 SOD1 CLU QSOX2 COTL1 KLKB1 ADGRE5 CDH13 PGLYRP1 FAM20C GGCT CTSG PEPD ITGB3 CR2 GLOD4 PRTN3 TXNDC17 DKK3 HPR ADGRG2 PDLIM1 RBP4 JUP ADAMDEC1 ALDOC ADAMTSL2 YWHAQ EMILIN2 DPP4

Column: mmc6.xlsx-Fig_2A-Name
Genes (681): SBSN PLXNB1 CUTA CFD ANTXR1 CHL1 CNTFR MMP9 RPIA SIRPA DPEP2 VCL GUCY1A2 PEBP4 PLG PTPRJ PTPRS COL4A2 PODXL XPNPEP2 ICAM3 SAA4 MB IGFALS MYOC BPGM C7 GALNT5 IGFBP6 COMP LOXL2 SH3BGRL LYVE1 P4HB IGFBP7 TNC ERAP1 SOD3 DDT GLO1 B3GNT2 APOE SLC38A10 PM20D1 BLVRB PRDX2 FUCA2 ZG16 CR1 CBLN1 HABP2 SERPING1 VASN FCRL5 ADAMTS13 CDH2 C6 UMOD CLIC1 OSMR SERPINF2 CDH13 APOL1 FCGRT HSP90B1 KRT78 PRG4 APOH GALNT7 TIE1 CFB TTR MINPP1 FCN2 CADM1 GLIPR2 SCGB3A1 TREML2 C1RL C1QC PCOLCE GSS CDON APOM COL1A1 ITGA2 FLNA FAH F2 VASP CD55 EIF5A ANGPTL3 LCAT QPCT APOA2 FSTL1 MAN2A2 LIPC PCSK9 IGF1 GP6 B2M DKK3 SPINK1 C4BPB LCP1 IL18BP TAGLN CFH UBE2N ATF6 SERPINF1 BASP1 KDR CFL1 MPO HLA-B COL6A2 UBA1 PRSS3 LGALS3BP SELL ALDH1A1 APOA1 NOTCH2 IGFBP4 COLEC11 C5 PIP LTF TFPI APOC2 TMSB10 PDCD1LG2 HGFAC CETP FABP1 VSIG4 EPHA4 PLIN3 NUTF2 GC GNPTG AMBP SNED1 RETN ALDOA F9 LCN2 SLURP1 SPINK5 BTD CES1 PLXNB2 ITGB1 CILP2 TIMP2 C1QB TMSB4X ABRACL ADAMTSL4 GSTP1 BCHE HPRT1 C4A ITIH2 CRP DSP FOLR2 LILRB5 HBB ADGRE5 LAMA2 ADAMTSL2 CA1 C8A KNG1 SAA1 CD14 SERPINA3 TIMD4 GALE SERPINA4 SHBG AZGP1 KIT MANBA H6PD ANPEP WDR1 EGFR CPA1 CLEC3B SFTPD SMPDL3A DAG1 PON3 TFRC CD163 PLXDC2 VNN1 SNCA IL6R F7 AXL RNH1 TGFBR3 FABP5 ACSBG2 CNTN3 MGP FKBP1A SERPINA7 ARHGDIB CNDP1 ROR1 FCGR2A APOC1 REG1A YWHAZ AOC3 ENPP2 C3 SERPINC1 ALDOB HSPG2 S100A4 FABP4 GLRX HBD CD34 ITIH4 F13B NECTIN3 FSD1 DSC2 SERPINA6 CFHR4 APMAP IGFBP5 CST6 LDHB GDI2 NTM HEG1 VTN CHIT1 HPD CTSL CFP LYPD3 DBH HEXB PLEK HPR ESD CFHR5 C2 JCHAIN IL1R2 ARPC4 HLA-A APOC4 HSPA5 FGL2 DBI C1orf56 DPP4 PTPRB OLFM2 IGFBP3 FGG CD44 F5 B4GAT1 KRT10 IGLL5 CAT SPARCL1 DSG2 BLVRA SOD2 SCGB1A1 OGN PLD4 APCS LILRA3 IL13RA1 IL1RAP HLA-C CST3 MRC1 SEMA7A PRG2 ADIPOQ DMKN GRN KLKB1 SOD1 LGALS1 CKM RNPEP LRRN1 FUCA1 KRT9 MANSC1 RBP4 KRT2 EXT2 TLN1 POSTN COLEC10 CAP1 CPB2 CCL14 OAF VWF PRDX6 FGA ASAH2 LTBP1 LAMB2 ARHGDIA RTN4RL2 PSAP CTSC CYCS BST1 EXTL2 CFHR3 SERPINA11 FCGR3A APOF PIK3IP1 ART3 PTGDS F10 COL3A1 PTPRC PTK7 WARS1 GP5 AMY1A IGDCC4 FCGBP ICOSLG EFEMP1 ERAP2 MAN2A1 A2M LRG1 CCDC126 APOL3 TKT GPNMB CR2 PON1 MSLN STAB1 GSTO1 C8G BPIFB1 GOLM1 CSF1 CTSD ANTXR2 LILRA2 GDI1 ORM1 ST3GAL6 PLA2G7 ENO1 HP SELENBP1 PRCP MBL2 B3GNT8 CHD6 PLA2G15 LSAMP MEGF9 KRT13 PGK1 LYZ SERPINA5 POMGNT1 ENPEP RNASE2 SIGLEC14 FAP PPIC KRT14 ADGRG2 APOB SLC3A2 EYS PZP PRDX1 CLU BLMH PRSS1 LAMP1 PECAM1 CSF1R CAMP ABI3BP CD5L CA2 CBLN4 SPP2 COL6A1 MMRN2 HSPB1 HBA1 MASP2 PI16 MEGF10 PVR ADA2 GPI GOT1 KRT1 CACNA2D1 RNASET2 GALNT2 SERPINA10 ST6GALNAC1 CPN2 MERTK TCN1 MET SERPINA1 NRP1 COL6A3 S100A6 LMAN2 TGOLN2 F11 PROS1 KRT6A NAGPA CD93 PROCR ITIH1 PDLIM1 S100A9 ADH1B LAMC1 QSOX1 FGB PTPRF C4B ITGA1 DCD PLTP SLC27A4 MDH1 PAM MEGF8 APOD MRC2 PCYOX1 SEMA4B MMRN1 LGALSL RNASE1 CD109 TPI1 FLT4 AHSG ACTB ITIH3 LAMB1 MAN1A1 GPT ZG16B VAT1 L1CAM PLXDC1 AMY2A TXNDC15 ZYX KRT4 LRP1 INHBC CFHR2 IGFBP2 IL6ST CDH1 CP ATIC FN1 FERMT3 GPLD1 PTPRM C1QA HSPA8 PARK7 APOC3 GP1BA DEFB1 F12 APOA4 PKHD1L1 VCAM1 COL1A2 PFN1 PNP CALR ACE FCMR ASGR2 C9 CTSF AFM PKM CTSZ NAGLU CRISP3 MCAM COL15A1 KRT5 GSN CA3 MFAP5 CDHR5 ALCAM PROC OIT3 COL18A1 ADAMDEC1 IDS IGF2 ATRN TNXB GPX3 OSCAR ICAM2 GAPDH BCAM CPQ LTA4H HPX AGT LDHA TGFBI MTPN PCMT1 CLSTN1 C8B CNTN1 HYAL1 ALPL CBLN2 C1S PGD MFAP4 PRAP1 FCGR3B GSR PIGR FBLN1 CD58 OLFM1 PGAM1 NCAM2 PTPA NTRK2 TNN NME2 AHSP MARCO NEGR1 FAM3C CTSS LPA GHR HSP90AB1 PEPD CPN1 FETUB LBP SH3BGRL3 SELP MIF PGLYRP2 AK1 ANXA5 IGF2R LAMP2 EXT1 FCN3 ALDOC CAPNS1 UGP2 CTSB HBG1 TALDO1 ADGRL4 CD84 S100A8 A1BG MMP2 F13A1 SERPIND1 NBL1 NECTIN1 QSOX2 ICAM1 ADGRF5 FGFR1 NPC2 HYOU1 CFHR1 AHCY TIMP1 ALB PPIA ISLR PPIB PTPRG HGF ZMYND11 DSC1 NCAM1 ACTBL2 CTSH ORM2 ROBO4 FAM20C LRIG3 GLOD4 NRCAM TXN ADGRG6 SELENOP RECK NEO1 CTBS PROZ CFI PDGFRB TAGLN2 GGH SSC5D C1R PEAR1 PLXND1 HRG PEBP1 PPBP MASP1 B4GALT1 CRTAC1 PTPRZ1 CNTN4 PDIA3 SERPINB1 CD59 TRHDE ART4 CRHBP LEP NIF3L1 YWHAB ENG MSN CALML5 CDH5 LGALS3 MVB12B ACTG1 MST1 ENO2 TF C4BPA ECM1 PGLYRP1 LUM HSPA4

Column: mmc8.xlsx-Fig_3A-List_of_proteins_and_metabolites_as_input_for_Joint_pathway_analysis
Genes (76): LOXL2 ABRACL CPA1 UBE2V2 S100A6 GALNT7 ARPC4 NECTIN3 ARHGDIB HSPB1 GLOD4 PPIA PPIB AXL TAGLN COMP BLVRA GSTP1 HPRT1 NTM ACTBL2 LIPC PCMT1 WARS1 PVR KRT2 PLIN3 RPIA AHSP TMSB4X SERPINB1 IL18BP SH3BGRL UBE2V1 PGK1 PPIC ACTB ANXA5 ZYX CLIC1 TLN1 ADGRG2 GSN EIF5A UBA1 NTRK2 PFN1 GDI1 HSPA1A PM20D1 KRT14 SFTPD VASP CALML5 FERMT3 HSPA1B IGDCC4 ANTXR2 GAPDH GLRX HSPA8 YWHAZ LRP1 VAT1 S100A4 CRHBP ARHGDIA SIGLEC14 KRT1 PLXND1 PKHD1L1 SPINK1 AK1 TMSB10 YWHAB KRT10

Column: mmc10.xlsx-Fig_5A-ensembl_ID
Genes (934): RTL8A TRIM48 CDH23 F8A1 CD44 OTUD7A C6orf120 CRYBB1 SHC1 GTF3C6 PAPLN FGFR3 CHAC1 TKTL1 CXCR4 LAMA2 PNMA3 CDYL2 DLL4 TMT1A CAV1 RAB3C UQCC5 DUSP9 FOXR2 MYOG MEGF10 RNF150 BMF PTPRN TCERG1L PCBP4 LRRC17 KIF26A CRYBA4 CPAMD8 FZD6 OLIG2 POPDC1 OLFM1 SIRPA DACT3 PMEL SLC25A43 THUMPD3 DUSP15 NALF2 PCSK9 PODXL2 PDLIM3 RBM11 TMOD2 MYH3 TP53I11 ZNF544 HES7 RASD1 HNMT LTBP1 TNNI1 FUCA2 ACKR3 B4GALNT1 KCNJ6 MTTP SP8 FRRS1L PPP1R17 FZD9 NEFL UQCRHL LETMD1 RARS1 S100B TFAP2A SERPINE1 FGF14 OLIG1 WNT5A GABBR2 CA9 AMOT CDH20 RASD2 PLEKHA2 PENK ELAVL4 A4GALT NKAIN2 CCDC152 LFNG CLRN1 EPHB3 ATP8A1 ZBTB16 JPH3 SLC7A2 LHX2 HCN4 TOX TRNP1 TFPI FBXW4 CYP26A1 FOXB1 TMEM132B CACNA1B KRT18 NFE2L3 HSD17B14 DNAJC6 MFAP4 EPDR1 ICAM1 RELN PIEZO1 CFAP91 ARHGEF6 TOMM5 MARVELD1 ATP1B2 NEUROD4 HACD4 LMO3 NES DPYSL5 RAB11FIP4 TUBB2B GRK2 PAX6 PLP2 IAH1 MOB3B SH2D3C MAPK11 BST2 TNNC2 MCAM WLS SOX3 SLC8A1 BMP5 SYN1 TWIST1 GRB14 PMM2 SMPX VEPH1 IDNK RGMA CABP7 SLC35F2 MYO5C MYL9 TNFRSF10D THBS2 CASZ1 FGF10 ELAVL3 MMRN1 DLK1 TRIM71 SLCO3A1 SVOP GDAP1 SLC34A2 SHOX2 RNF43 ANG AGRN FAM181B FTSJ3 ATP1A2 PIH1D1 CD302 TLCD1 C1QL4 ACTA1 HPS1 IGFBP7 PHOX2B SOX8 EMP1 CHN1 STOML3 FAM131B TMEM132C CAVIN1 ATP9A TFAP2B NFATC1 NTM SLC6A11 DNER LRRN1 POU3F1 FRMD3 OSMR AP3B2 GDF10 NELL2 DCX RTL1 NXPH2 KLHL13 SLC6A6 TRABD2B NELL1 SPR PRKG1 APOE CD82 LGI4 PDPN POU3F4 SLC45A3 ELFN1 METTL24 ZDHHC22 LPAR4 SYT11 ENPP2 RUNDC3B BEND4 PARM1 SFT2D1 CYP46A1 SLN HAPLN3 EFNB3 NKX2-2 GRIA3 WNT5B ALK STX3 SPOCK3 P3H2 TMEM54 GAR1 NKX3-2 SMOC2 FAM78B TSPAN18 H2BC12 PLCXD1 CACNA2D1 CYP2J2 SCN3B PCDH7 TFAP2C PRRT4 IRF8 CTTNBP2 PTPRZ1 PTPN5 TAFA4 CEP15 OTX2 TRMT6 DPYSL2 COCH GFRA1 ME3 S1PR1 MAP7 PHACTR1 STK39 OXCT1 KHDRBS3 PCDHB5 AKR1C1 RNF152 C11orf52 HPCA STXBP2 PYROXD2 IGDCC3 PRMT8 RAB26 DLGAP3 MAB21L1 TRABD2A CRABP1 RCOR2 TAC1 TMEM176A HOXB1 CLU SAT1 MARK1 FABP7 TENM2 CELF5 PROX1 UST INSR GATA2 REEP1 PIPOX ELMO1 NRG1 AP5M1 LGR5 CASK FRZB GPER1 CYBA P2RX3 JCAD SHC2 PTCH1 SST NQO1 ENHO ALDH1A2 SLC1A4 TAFA5 WNT7B ARHGAP15 ISLR2 DTX1 PYCR1 DAB1 RASSF2 COX6B2 TSHZ2 HERC3 MYL4 GLIPR1 UBL5 EDNRA KCNN1 RALYL ANKRD6 TSC22D3 ZIC3 SPON1 ATCAY H2AC6 WIPF3 PCDH17 IKBKE EFNB1 ACTC1 G0S2 ABCC2 ZNF883 EFHD1 CDKN2C NUDT19 HS3ST3A1 A2M SYT4 ST18 SNAP25 UQCRQ SPTBN2 SEMA6B KRT19 EDA SORCS3 NCKAP5 PLCD1 ASNS PLXND1 NTF3 KRT8 FZD7 H4C16 ARID5A TMBIM4 ATP5PF CBFA2T3 IGFBP5 NAV3 CEBPZOS SPNS2 ZNF710 PCOLCE TMEM88 MYCL SIX1 SLC16A10 KIF1B CYP1B1 NFIA BEX5 TLCD3B SALL4 ACTA2 ETS1 LRIG1 PAPPA PLP1 ADRA2A VAMP8 RSPH1 MYL1 PGBD5 AP1M2 MBNL3 KLHDC8A NRN1 AK4 HOMER3 SOCS2 DHRS7C POU3F2 AMH HSBP1L1 UQCRH SP110 PHF21B HEPH SATB1 SEL1L3 ZIC1 SAMD10 CLEC19A RIIAD1 SHQ1 LRRC18 GNAO1 GALNT12 SMIM10L2A TMEM176B SEMA5B LHX4 UTP14A ZNF385B ADCY7 CLDN15 RGS7 PTBP2 PTF1A MFNG EPHX4 ANO5 CBLN1 VPS37D PGBD2 EFNA2 MMP17 MYBPC1 SMPD3 ZIC2 ZDHHC15 CD55 TPD52L1 SRRM4 MSX1 MYOF ACADS PRRX1 HS3ST3B1 CELF4 NEDD4L SEZ6L2 SNAP23 S100A11 NOP16 TUBB4A SLITRK2 CCDC169 LGR4 NRXN3 SKAP2 CHCHD2 TSPO PLAT SMPDL3B ZIC5 NAA20 GRIK3 MYOD1 SPRN FRMD4B SEMA3B BARX1 ZFR2 ASTN1 GJA1 GPR176 PRSS56 L1TD1 SOX9 VSX2 ASCL2 CHST2 CFI RAMP1 DAAM1 HRH3 BCL2 NEUROG3 SEMA3C DMRTA1 OPRK1 STOX2 SRPX CPLX2 MAGEB2 DBX1 RIPOR2 COBLL1 CLVS1 FST IQSEC2 GAA NSG2 HRC PLA2G4A PROM1 SAMD15 EBF3 ADARB2 RHBDF1 LRTM1 KLC2 PAPSS2 HOXA4 SAMD5 VTA1 FAM222A PITPNM1 TRHDE GNG11 LIPG MTG1 ATF5 NLGN4X FXYD7 IGLON5 WASF1 OCIAD2 TSPAN13 HOXC4 ROR2 SLFN12 CPLX1 CDC42EP4 NKX6-1 VWCE GLMP RPS21 GRAMD2B NEK6 RPS26 SLC2A1 GAB2 FUT9 PRRX2 TRDN NDUFB5 TXNDC17 NOG B3GAT1 MATN2 CACNA2D3 SALL1 NIP7 ITGB4 TRAM1L1 STMN2 CERKL RSPO3 NETO1 TUSC1 SYT13 CBR1 OR51E2 PNCK SFRP2 MUSTN1 TH TMEM35B SAMD13 CHRDL1 LMAN1 CCDC177 PLCD4 MAOA GALNT3 RPL22L1 RAMAC EVA1A NOTCH1 ZSWIM5 DACH2 WNT2B ADD2 STXBP6 FBLN1 ASTN2 C8orf88 RPF2 GRK3 TAGLN FGFBP3 IKZF1 ITPRIPL1 CXXC4 TRMT13 PHLPP1 DDN TOM1L1 GLDC PHACTR3 FBN3 NUDT10 TMCO1 IRX3 ST3GAL1 CAMK2N1 UBXN8 SCRT2 C1orf21 NCAN RPRM GALNT14 OLIG3 ZNF485 CD24 MAK16 DLEU7 CLDN5 IL1R1 ALPK1 STING1 HOXB4 DCT LBH ACTL6B ZNRF3 SPON2 ST8SIA1 WNT1 CXCL14 PRDM8 WNT7A CNTN1 HSPG2 KNDC1 PCSK2 IFI30 DCAF12L2 DYM UGT2B4 FEZF2 POU3F3 MED31 EYA4 ZNF385D FGFRL1 DOCK6 TPM2 MYO1D GPC3 PTRH2 NR3C1 MYBL1 SHISA3 NPR2 ST6GALNAC5 HES4 MRPS21 SLC1A6 EGLN3 POLR1B KCNA6 GLT1D1 TMEM35A EBF2 LITAF SERPINA5 NHLH2 PPM1L SCN2A BRINP3 GBX2 PAK5 RAB3A KIAA1549L IFI44L CA12 RIMS3 PDCD2 EPHA4 GATA5 GABRA3 EBF4 ADAP1 TUBB8 LSAMP AGT NME5 NTN1 GDF15 PAIP2B JAG2 MTSS1 KIF21A NDNF DIAPH2 SERPINE2 RGS10 RTN1 TMEM255A ADCY1 TMEM132E COL4A2 CEMP1 DTX4 KLHL41 HBE1 RNF135 ZNF516 CAMSAP3 CARMIL3 DES LRP5 LPAR6 GRM8 NTNG2 EXOSC3 RGS5 SHISA6 SYT1 BCAN HHIP FOXD1 INCENP ECHDC1 FOXN4 LGALS3 MMP15 PHYHIPL RNF157 IFI44 CUL9 SLC18B1 KCNB2 NKX6-2 NRXN1 DPM2 CCNA1 DBH PELI2 ACSS1 GKAP1 SPAG6 SCG3 CDHR1 SYT9 PTGDS DHRS3 ALPK2 THSD7B ANXA1 KCNH8 NRSN1 TOR1AIP2 TUBA1C CHRNA1 MGMT PNPLA4 JSRP1 ZNF239 ZIC4 ARK2C TESMIN STAT6 FZD2 ATP1A3 KMT5C GPC2 NT5M MYCN MT1G LHX5 PIEZO2 PRPH LYPLA2 ATP8B3 SP9 MAPK12 SYN3 PCDH19 TUBA4A SUPT4H1 SLC7A3 TMEM260 GREB1 LRATD1 PYGM CNTFR DNAI1 TLX3 ITPA TRIL IFITM2 LTBP4 GBX1 P2RY11 DKK1 CALCB EYA2 PAX7 KIF21B CDH15 XKR7 IGSF9B IFITM1 PDSS1 COL9A1 TMEM151B AXIN2 PRR22 CGNL1 LAMB1 SLC13A4 CPNE8 IRX1 TNC CADM3 LRIG3 TENT5B TPRKB ABCA1 MMP24 NPTXR NAP1L2 RTTN TMEM37 SLCO4A1 LRRC10B DACT2 BAALC HTRA3 GDAP1L1 SUN2 BHLHE22 FOXG1 WNT3A STMN4 NEUROG2 CTHRC1 SULT1C2 COMT RAB33A TMEM59L IRX5 SCUBE2 AIM2 AMBP SHD FZD8 ZNF717 BTBD17 NGFR FOXJ1 CCM2L PON2 WDR27 GRM2 FOXP2 MSX2 KCNS3 LIN7A GPRC5C VSTM2B KSR1 NALF1 COMMD5 DRD2 TOX2 ADGRE5 SDHAF4 GNAL CHCHD6 SOX4 ZBTB46 UGT8 FGF9 ANXA2 MYL11 ST6GAL2 CDON FGF19 SH3GL2 SLC27A2 EGFLAM FAS ACSS3 FRY TNNT2 GNG2 ZNF536 KIF19 DBX2 NEUROG1 NFIB PRDM13 NSG1 CDH6 CCDC80 TPX2 PCBP3 TNFRSF12A AKR1C2 TGFBI VRK2 IFITM3 FAM219A PLEKHH1 SDHD LMCD1 PIK3C2B RAB38 GRIA2 RMND1 IL13RA2 NEUROD1 BBOX1 VSX1 SYT7 WNT10B GABRG3 GSX1 COXFA4L2 COBL S100A10 PLEKHA4 MYL5

Column: mmc10.xlsx-Fig_5A-gene_name
Genes (974): CHCHD2 MAK16 PLA2G4A EFNA2 FAM181B ARK2C COBLL1 POLR1B NEUROD1 SP9 SLC25A43 SOCS2 PDPN SYT1 CYP26A1 KHDRBS3 ATP5PF RNF135 LPAR6 LGI4 CLVS1 TUBA1C RELN POPDC1 RTN1 ELMO1 FZD7 SOX9 CLRN1 MYOG NRN1 LRRN1 COX6B2 HES5 LRTM1 DRD2 VWCE FOXN4 GATA2 HACD4 SLC27A2 EBF4 TNNT2 GAR1 CFB ZBTB46 PRPH RTL1 EPHX4 WDR27 CD302 GNAO1 THUMPD3 TUBB2B SOX3 LYPLA2 ECHDC1 KCNJ6 HPS1 TMEM35A GPC3 AP3B2 TKTL1 HBE1 SNAP25 NELL1 NTM LIPG ANXA2 ANKRD6 PRR22 DBH CCDC177 DNER PLCL2 GRB14 RHBDF1 LMCD1 GNG11 DPYSL2 SLN CHST2 SEZ6L2 LAMA2 GALNT3 COCH JPH3 NXPH2 INCENP PRSS56 P2RY11 CACNA2D1 PCDH17 CACNA2D3 SHC1 CEMP1 ADAP1 OLIG3 UBL5 SH3GL2 FAS PHACTR3 MAP7 NEUROG2 NALF1 CAVIN1 SYT9 KRT8 MMRN1 A2M FRRS1L EFNB3 TRIM71 ZFR2 GALNT14 LRRC10B PLP1 ZBTB16 ZIC1 EGLN3 HHIP CERKL EPDR1 KIAA1549L RGMA NKX6-2 IDNK ELAVL3 AGRN FGFBP3 GABRA3 NAP1L2 RCOR2 NKAIN2 HOXB4 VTA1 S1PR1 PLXND1 GDAP1L1 ZIC5 IGSF9B DHRS7C CCDC80 HS3ST3A1 RAB3A PSMB1 TNFRSF12A NGFR ARHGEF6 IFI44 RASD2 LETMD1 MFAP4 MUSTN1 NUDT19 FABP7 PNCK SLFN12 ITGB4 AGT HOXB1 PNMA3 SULT1C2 KCNN1 NSG2 SRPX SHD TUBB8 ADCY1 PMM2 MARK1 NHLH2 SAT1 SP110 NOTCH1 SMPD3 UQCRQ SLC18B1 PIH1D1 RGS7 HRC HOXA4 MTG1 FGF10 UQCC5 C1QL4 FOXJ1 SCN2A TH GRIA2 CCDC169 REEP1 FUT9 TMOD2 CNTFR XKR7 NAA20 IRX3 NES FRZB SLC35F2 KRT19 RAB3C TPD52L1 ME3 WNT3A F8A1 STING1 RAB26 SPR NFIA EFNB1 RAMAC BST2 TOX2 MMP17 BMP5 VSTM2B KIF26B P3H2 SOX8 CLDN15 XYLT1 KCNIP4 CNTN1 DMRTA1 CA12 ATP1B2 SYT13 KIF26A FBLN1 JCAD CRYBA4 ATP9A ENPP2 FBXW4 GABRG3 PODXL2 CAV1 MYOD1 TMEM37 MTTP CD44 GBX1 TENM2 FRMD4B ZNRF3 RALYL MATN2 NOG SVOP DNAJC6 DPYSL5 S100A11 AP5M1 RIMS3 CDH20 CHN1 TRABD2B CPLX1 TSPO PTPN5 SLC6A6 DCX ROR2 SDHAF4 NETO1 RIPOR2 SYT7 CEBPZOS EMP1 VSX1 S100A10 ADAMTS2 WIPF3 LGR5 NELL2 CDYL2 COMMD5 A4GALT TUBB4A B3GAT1 DLGAP3 SMPDL3B RAB33A POU3F4 DBX1 TUBA4A ZNF239 CARMIL3 DKK1 MSX2 OCA2 KCNB2 UQCRHL PGBD2 INSR OTX2 HLA-A ZDHHC22 CAMSAP3 ASCL2 AMBP PELI2 TWIST1 ATP1A3 FGF19 SUPT4H1 ATP1A2 DAAM1 ADAMTS12 SYN3 CA9 PLCXD1 LFNG TOMM5 ANG NEUROD4 FZD6 MYT1 FTSJ3 WNT5B PDSS1 MAPT DLK1 BEX5 MRPS21 ACADS FGF14 CELF4 PTRH2 TPRKB TMEM88 SORCS3 HRH3 B4GALNT1 PHOX2B CPNE8 TPM2 BMF PTBP2 ZIC2 IFI30 RNF157 ACTL6B LRRC18 TMEM260 COBL ACTC1 MYCL RSPO3 IGFBP7 PAK1IP1 JAG2 BHLHE22 NEK6 NOP16 NFE2L3 PON2 CXCL14 CADM3 BTBD17 CD24 SHISA6 PHYHIPL GRIK3 JSRP1 STOML3 SLC7A3 CALCB SMIM10L2A POU3F1 ABCA1 CHRNA1 PCDH7 RASD1 GALNT12 PARM1 ZNF883 MGMT IRX5 KCNH8 TMT1A CTHRC1 NRXN1 ITPA ACSS1 IFITM3 ST18 ST6GALNAC5 SYN1 CUL9 MBNL3 H2AC6 KLHL41 STX3 MYCN ALK TRAM1L1 TAFA5 RARS1 MAPK4 ELFN1 FAM78B SIRPA ANO5 SEMA5B STXBP6 NEFL CAMK2N1 OPRK1 CASZ1 SAMD15 CHAC1 GRK3 TUSC1 WASF1 RSPH1 UBL7 MYO1D GPR176 ZNF516 PCSK2 GREB1 GSX1 SLC27A3 DES EPHB3 POU3F2 CCDC152 GFRA1 COMT STK39 MAGEL2 SYT11 OR51E2 TGFBI CYP46A1 SPAG6 NDNF FRMD3 PLEKHH1 RBM11 FOXG1 FAM222A NT5M SLC2A1 IKBKE ZNF717 CYP2J2 KRT18 PDCD2 PLEKHA4 EFHD1 GPS2 PIK3C2B RNF150 PIEZO2 TFPI IL1R1 PCDHB5 VEPH1 DACH2 HNMT PIPOX TPX2 HOMER3 GABBR2 DOCK6 PLCH2 CTTNBP2 CHRDL1 SLC7A2 SPNS2 ICAM1 H2BC12 EPHB6 MYL1 SLC1A4 TOR1AIP2 WNT2B MAPK12 MAOA TP53I11 PLP2 SEL1L3 GRM2 ST8SIA1 NPR2 SERPINE1 LTBP1 OXCT1 PYCR1 MYOF NLGN4X PRRT4 ZNF385D RAB38 DAB1 SAMD13 H4C16 SPOCK3 GLDC PALM3 TNC L1TD1 SALL3 GLMP ATF5 HSBP1L1 SPTBN2 GRM8 SAMD5 PENK EVA1A LGR4 NTF3 NME5 PCBP3 CLU KMT5C CD55 PCBP4 GAA MFNG LMO3 TNFRSF10D METTL24 MAGEB2 TMEM179 NR3C1 THBS2 OSMR WNT10B GPER1 IRX1 VPS37D DIAPH2 TRIM48 LRIG1 SERPINF1 HES4 RPRM PPM1L PTF1A COL4A2 HPCA SAMD10 TAC1 PTGDS SPRN LITAF WLS ETS1 MMP15 TLCD1 PTPRN KIF21B FAM181A KCNS3 ADRA2A SP8 CDKN2C SHISA3 AIM2 PHACTR1 CDHR1 SIX1 TMBIM4 EBF2 CPLX2 ASNS GAB2 MYH3 GTF3C6 POU3F3 UBXN8 GRK2 SCRT2 SST LHX4 SLITRK2 PMEL AXIN2 RASSF2 LSAMP DACT2 NEUROG3 TMEM59L AMH CYBA CBR1 OLIG2 ISLR2 PRMT8 DLEU7 ADD2 ZDHHC15 PPP1R27 CCM2L NFIB FGFRL1 DTX1 MYO5C OTUD7A ARID5A CRABP1 MICB SERPINA5 FOXB1 SALL1 STAT6 CELF5 HSD17B14 SHOX2 RAMP1 GMPR2 SLC34A2 LAMB1 HAPLN3 AKR1C2 PITPNM1 GPRC5C TAFA4 FGFR3 NQO1 ADCY7 SLC13A4 DHRS3 SCUBE2 LBH MYL4 PLCD4 TRIL CXCR4 LDHA ACTA1 AKR1C1 TXNDC17 KIF21A PAX6 HLA-DRA SLC16A10 FZD9 SYT4 EYA2 TLCD3B HES7 MMP11 TRNP1 SRRM4 NTNG2 TSPAN13 P2RX3 CDC42EP4 FZD8 WNT7B STOX2 SPON2 WNT5A IGFBP5 PGBD5 MAB21L1 MYL11 UQCRH CDH6 HSPG2 GJA1 PAPLN TSPAN18 SMPX CHCHD6 ZSWIM5 TMEM132B NUDT10 CPAMD8 GRAMD2B PCSK9 SLC45A3 NCAN TMEM54 SLCO4A1 CASK ZNF536 DPM2 CD82 RPS26 GDAP1 ST3GAL1 PAX7 SDHD WDR46 CLDN5 MYBPC1 UGT2B4 SLC1A6 GKAP1 SH2D3C GRIA3 PLEKHA2 VSX2 SLCO3A1 SUN2 DUSP15 ABCC2 HCN4 NCKAP5 COXFA4L2 PTPRZ1 NTN1 GNAL TMCO1 TFAP2B RNF152 SCN3B LRATD1 PIEZO1 ZNF385B IGLON5 DTX4 BAALC GNG2 PPP2R3B ADGRE5 TMEM42 ZIC4 TMEM151B TAGLN GBX2 FEZF2 PRRX1 PAPSS2 ITPRIPL1 UST EYA4 ACKR3 DLL4 NFATC1 BCAN FAM219A AMOT APOE TOM1L1 RMND1 PHLPP1 NALF2 EDNRA PPP1R17 IAH1 CACNA1B FAM120B RPS21 FOXD1 CFAP91 IGDCC3 RGS5 LGALS3 REC8 CDH15 PCDH19 DNAI1 RAB11FIP4 SALL4 BBOX1 SFRP2 ATP8A1 SNAP23 SFT2D1 KSR1 IL13RA2 DBX2 GLIPR1 NKX3-2 PLCD1 ADI1 MED31 SPON1 LIN7A KLHDC8A EBF3 SERPINE2 FAM131B IRF8 NRG1 THSD7B KNDC1 RIIAD1 AK4 PYROXD2 GALNT9 EPHA4 UTP14A TSHZ2 DUSP9 TMEM35B ADARB2 GDF10 PCOLCE COL9A1 BCL2 ACSS3 LMAN1 RUNDC3B PAIP2B TNNC2 ZNF710 GDF15 PTCH1 CFI ARHGAP15 ACTA2 BEND4 ENHO SKAP2 SCG3 ALPK2 FOXR2 PDLIM3 MCAM EXOSC3 PROM1 RNF43 TRABD2A LPAR4 MT1G MTSS1 EDA CDON LHX2 STMN4 HERC3 PRRX2 MARVELD1 SEMA3C LHX5 FXYD7 S100B HS3ST3B1 PRDM13 BRINP3 CBLN1 LRRC17 OCIAD2 ZNF780B TMEM176B TRHDE IFI44L RTL8A TRMT6 PAPPA TFAP2C PHF21B CLEC19A ZNF544 CDH23 STXBP2 MSX1 EGFLAM NSG1 HTRA3 HEPH FRY TRMT13 CABP7 NIP7 RPL22L1 ZNF485 WNT1 CXXC4 NKX6-1 SLC8A1 TMEM132E ATP8B3 SHC2 FGF9 TCERG1L SLC6A11 TRDN LTBP4 CBFA2T3 FBN3 CGNL1 LRP5 PLAT GLT1D1 CRYBB1 FST DYM TMEM176A CYP1B1 OLIG1 TESMIN G0S2 GPC2 PROX1 FZD2 RGS10 C1QTNF4 BARX1 MOB3B ST6GAL2 VRK2 TMEM132C SEMA6B ATCAY TENT5B OLFM1 NPTXR TNNT3 MYL9 NAV3 KLHL13 ASTN2 TLX3 VAMP8 PAK5 ASTN1 MEGF10 NKX2-2 DCT DCAF12L2 TFAP2A AP1M2 NRSN1 PIGW MYBL1 LRIG3 UGT8 DDN PFDN6 IFITM2 TOX ALDH1A2 RHOU KIF19 HOXC4 SOX4 ANXA1 NDUFB5 FOXP2 NRXN3 PRKG1 SATB1 TMEM255A NEUROG1 SEMA3B CCNA1 IQSEC2 DACT3 ALPK1 KCNA6 STMN2 GATA5 WNT7A RTTN ELAVL4 PNPLA4 KIF1B KLC2 TNNI1 TSC22D3 MYL5 IFITM1 ZIC3 RPF2 NEDD4L PRDM8 FUCA2 IKZF1 SHQ1 PYGM MMP24 SMOC2 MAPK11
